Paper: PMC7946769
Gene lists read by software from the paper's tables and supplementary files (Rummagene). Names were converted to human gene symbols, whatever the organism studied; row order is not kept.

Column: v1.xml-Table_1-Gene
Genes (26): CYP2E1 RPL17 IL12RB2 LTB IL33R LRRTM2 ISOC1 PDE4D TNFSF13B TMEM186 MAP3K20 RORC FILIP1L LCK GAB1 NTN4 IL18RAP HSPE1 TLCD5 TBX21 SASH1 CASP4 IL23R IER5 PREP RPL39
